Paper: PMC2771572
Source: Rummagene, which extracts columns of genes from supplementary tables. Genes are given as human symbols even where the study used another organism, and not in the table's order.

Column: v1.xml-Table_1-Genes_Expressed
Genes (8): PAX3, MBP, GFAP, EGR2, MAG, SOX10, POU3F1, MPZ

Column: v1.xml-Table_2-Symbol
Genes (24): CADM1, NEO1, MBP, UNC5C, NTN1, EGR2, CADM3, UNC5B, PAX3, MPZL1, MPZL3, GFAP, ROBO2, BACE1, SLIT2, NTN4, GAPDH, NTN3, UNC5A, CADM4, MAG, CADM2, POU3F1, ROBO1

Column: v1.xml-Table_3-Symbol
Genes (7): LUM, MBP, KERA, SOX10, PAX3, MPZL1, SLIT2
